Paper: PMC7699629
Gene lists read by software from the paper's tables and supplementary files (Rummagene). Names were converted to human gene symbols, whatever the organism studied; row order is not kept.

Column: 41598_2020_77916_MOESM1_ESM.docx-1-Protein_symbol
Caption: mass spectrum of a single sample comparison between two groups. As shown in Table **S1**  Supplementary Tables
Genes (61): SPINK7, AVP, C1orf53, PPY, COMMD6, LYPD2, C3, RPS28, HMSD, GCG, ITM2B, NTS, PDPN, ANK1, S100A14, TPSG1, CCL3L1, CRH, CXCL6, PDYN, COPA, DEFA5, HBB, GUCA2A, TAC1, MS4A6E, APLN, GNRH1, CASP9, NPPB, ARHGAP45, KRTAP20-1, CCL19, PPBP, AGT, PARL, UQCRQ, HPGD, CRIPTO, CHGA, TAC4, CARTPT, PHLDA3, TGFA, GRP, NPB, COX7B, PTHLH, TOR2A, HTN3, PMCH, S100A11, COX17, PCSK1N, MT2A, HILPDA, PNOC, HMGN4, SCG5, PROC, UTS2B
